Source: Rummagene, which extracts columns of genes from supplementary tables. Genes are given as human symbols even where the study used another organism, and not in the table's order.

Genes (10): ABL1, BCORL1, CUX1, FBXW7, JAK2, KRAS, NOTCH2, PTPN11, SH2B3, TET2
Column: 41598_2023_29794_MOESM2_ESM.xlsx-Supplementary_Table_1-Table_S1_68_genes_included_in_the_NGS_panel
Caption: The 68 target genes often present in the hematological malignancies are listed in Table **S1**  Supplementary Tables

Genes (10): ALK, BRAF, DDX41, FLT3, JAK3, LRP1B, NPM1, RAD21, SMC1A, TP53
Column: 41598_2023_29794_MOESM2_ESM.xlsx-Supplementary_Table_1-Unnamed_1
Caption: The 68 target genes often present in the hematological malignancies are listed in Table **S1**  Supplementary Tables

Genes (10): APC, CALR, DNMT3A, GATA2, KDM6A, MPL, NRAS, RB1, SMC3, U2AF1
Column: 41598_2023_29794_MOESM2_ESM.xlsx-Supplementary_Table_1-Unnamed_2
Caption: The 68 target genes often present in the hematological malignancies are listed in Table **S1**  Supplementary Tables

Genes (10): ASXL1, CBL, ERBB2, HRAS, KDR, MTOR, NTRK3, RET, SPEN, WT1
Column: 41598_2023_29794_MOESM2_ESM.xlsx-Supplementary_Table_1-Unnamed_3
Caption: The 68 target genes often present in the hematological malignancies are listed in Table **S1**  Supplementary Tables

Genes (10): ATM, CDKN2A, ERBB3, IDH1, KIT, MYD88, PHF6, RUNX1, SRSF2, ZRSR2
Column: 41598_2023_29794_MOESM2_ESM.xlsx-Supplementary_Table_1-Unnamed_4
Caption: The 68 target genes often present in the hematological malignancies are listed in Table **S1**  Supplementary Tables

Genes (9): ATRX, CEBPA, ETV6, IDH2, KMT2A, NF1, PRPF8, SETBP1, STAG2
Column: 41598_2023_29794_MOESM2_ESM.xlsx-Supplementary_Table_1-Unnamed_5
Caption: The 68 target genes often present in the hematological malignancies are listed in Table **S1**  Supplementary Tables

Genes (9): BCOR, CSF3R, EZH2, IKZF1, KMT2D, NOTCH1, PTEN, SF3B1, TET1
Column: 41598_2023_29794_MOESM2_ESM.xlsx-Supplementary_Table_1-Unnamed_6
Caption: The 68 target genes often present in the hematological malignancies are listed in Table **S1**  Supplementary Tables

Genes (35): ASXL1, ATM, ATRX, BCOR, BCORL1, CBL, CEBPA, CUX1, DDX41, DNMT3A, ETV6, EZH2, GATA2, IDH1, JAK2, KDM6A, KMT2D, KRAS, NF1, NOTCH2, NPM1, NRAS, PHF6, PTPN11, RUNX1, SETBP1, SF3B1, SMC1A, SPEN, SRSF2, STAG2, TP53, U2AF1, WT1, ZRSR2
Column: 41598_2023_29794_MOESM2_ESM.xlsx-Supplementary_Table_2-Unnamed_1
Caption: The 68 target genes often present in the hematological malignancies are listed in Table **S1**  Supplementary Tables

Paper: PMC9929038
